Gene lists read by software from the paper's tables and supplementary files (Rummagene). Names were converted to human gene symbols, whatever the organism studied; row order is not kept.

Genes (6): ACP1, ADA, AK1, ESD, GPI, PGM1
Column: IJHG-16-127.nxml--System
Caption: in Table 1 and their allele frequencies and locus-wise heterozygosity values are presented in **Table 2**  Allele frequencies and locus-wise heterozygosity of two serological and five erythrocyte enzyme systems in Bharia tribeA1A2BORH(D)ADAAK1ESDPGM1ACP1GPI

Paper: PMC3009422
